Paper: PMC7018951
Source: Rummagene, which extracts columns of genes from supplementary tables. Genes are given as human symbols even where the study used another organism, and not in the table's order.

Column: 41598_2020_Article_59492.nxml--Gene
Caption: an isotope free shotgun proteomics approach was used to identify proteins differentially expressed in AsPC-**1**  Examples of proteins consistently deregulated by nitroxoline at 24- and 48-hour treatment48 hTFRCPGK1ALDOALDHACSFHPCBP1UQCRC1CTNNB1ATP1A1MT-CO2UQCRC2SRP14SUCLA2NDUFS3ATP1B3ACO2
Genes (17): LDHA, NDUFS3, SUCLA2, UQCRC2, ATP1A1, FH, UQCRC1, ACO2, MT-CO2, PCBP1, CTNNB1, SRP14, ATP1B3, ALDOA, TFRC, CS, PGK1
